Paper: PMC4657279
Source: Rummagene, which extracts columns of genes from supplementary tables. Genes are given as human symbols even where the study used another organism, and not in the table's order.

Column: 12864_2015_Article_2207.nxml--Gene
Caption: and by brain region. A complete listing is found in Additional file 1: Table S**5**  Genes with AEI in 2 samples in a regionAKAP12LPAR1PSD3GNASSRPK2PDE4DIP
Genes (6): LPAR1, PDE4DIP, PSD3, AKAP12, GNAS, SRPK2

Column: 12864_2015_Article_2207.nxml--Amygdala
Caption: and by brain region. A complete listing is found in Additional file 1: Table S**5**  Genes with AEI in 2 samples in a regionAKAP12LPAR1PSD3GNASSRPK2PDE4DIP
Genes (16): STON2, LHFPL3, CDC14B, UBE3A, ARHGAP32, PEG3, ZIM2, WDFY3, OPA1, PRICKLE2, AP1S1, AFTPH, SNU13, RPS6KA2, MEF2A, CELSR2

Column: 12864_2015_Article_2207.nxml--BA10
Caption: and by brain region. A complete listing is found in Additional file 1: Table S**5**  Genes with AEI in 2 samples in a regionAKAP12LPAR1PSD3GNASSRPK2PDE4DIP
Genes (18): LMO7, SNU13, TAF2, NEO1, NUDT5, ATF6, CPNE3, RAB21, IL6ST, ZEB1, BCAP29, PDGFRA, UFM1, TNS3, ADNP2, EXOC5, CNGB3, UBE3A

Column: 12864_2015_Article_2207.nxml--BA22
Caption: and by brain region. A complete listing is found in Additional file 1: Table S**5**  Genes with AEI in 2 samples in a regionAKAP12LPAR1PSD3GNASSRPK2PDE4DIP
Genes (20): NGEF, SCP2, ARHGAP32, SNU13, ZNF91, ANKS1B, LPAR1, SENP2, MTURN, CYFIP1, SHTN1, FAM107A, RPS20, SLC6A1, ZNF391, DNAAF11, APBA1, NECAB2, ENO4, PPP1R12B

Column: 12864_2015_Article_2207.nxml--BA24
Caption: and by brain region. A complete listing is found in Additional file 1: Table S**5**  Genes with AEI in 2 samples in a regionAKAP12LPAR1PSD3GNASSRPK2PDE4DIP
Genes (17): YWHAB, PPFIBP1, TXN2, IGFBP5, SYNJ1, PRPF8, POMP, ATP6V1G2, SPHKAP, MYO5A, FAM120A, PRKCB, SNU13, TANC2, PCDH9, TAOK1, GAS7

Column: 12864_2015_Article_2207.nxml--BA46
Caption: and by brain region. A complete listing is found in Additional file 1: Table S**5**  Genes with AEI in 2 samples in a regionAKAP12LPAR1PSD3GNASSRPK2PDE4DIP
Genes (16): SLC8A1, PSD3, AHSA1, SPTBN1, INKA2, PINK1, ANK2, CTSB, ADGRL3, FMN2, ANKS1B, RCAN2, LINGO1, SERINC1, DST, DDOST

Column: 12864_2015_Article_2207.nxml--Cerebellum
Caption: and by brain region. A complete listing is found in Additional file 1: Table S**5**  Genes with AEI in 2 samples in a regionAKAP12LPAR1PSD3GNASSRPK2PDE4DIP
Genes (16): PLK2, MBP, GAS7, GPRIN3, AGO2, NMNAT2, CHN1, NUCLEOLIN, NEDD4L, ERV3-1, YWHAG, UBR3, SEPTIN3, EPB41L1, MAP2, MAP1A

Column: 12864_2015_Article_2207.nxml--Hippocampus
Caption: and by brain region. A complete listing is found in Additional file 1: Table S**5**  Genes with AEI in 2 samples in a regionAKAP12LPAR1PSD3GNASSRPK2PDE4DIP
Genes (15): DCP2, C1orf226, EPHA7, LANCL2, PDE1A, SCN1A, SRPK2, AJAP1, DNAJA4, USP47, STARD13, PRRC2C, KIAA1549, C9orf72, NEFL

Column: 12864_2015_Article_2207.nxml--Insula
Caption: and by brain region. A complete listing is found in Additional file 1: Table S**5**  Genes with AEI in 2 samples in a regionAKAP12LPAR1PSD3GNASSRPK2PDE4DIP
Genes (16): ARHGAP32, FGF1, PDE8B, EIF2AK4, DNAAF19, FAM187A, WDR41, PCM1, POLR3F, ARCN1, PRDM2, NRXN3, GFAP, PILRB, TPM1, MAP1LC3B

Column: 12864_2015_Article_2207.nxml--Post_putamen
Caption: and by brain region. A complete listing is found in Additional file 1: Table S**5**  Genes with AEI in 2 samples in a regionAKAP12LPAR1PSD3GNASSRPK2PDE4DIP
Genes (18): SETD6, ZEB1, SH3BP1, ECHS1, PBX3, PDXP, FDFT1, YWHAG, FAM13C, CCT5, MANBAL, ACIN1, MOCS1, KIF5C, PYGB, SV2B, SPP1, QKI

Column: 12864_2015_Article_2207.nxml--Raphae_nucleus
Caption: and by brain region. A complete listing is found in Additional file 1: Table S**5**  Genes with AEI in 2 samples in a regionAKAP12LPAR1PSD3GNASSRPK2PDE4DIP
Genes (18): SNU13, RIMS2, MAPK9, SEPTIN3, FUT9, MTCL2, NMNAT2, PPP3CA, GAS7, GSTA4, RBM26, NDRG3, ZNF91, APOL2, RALGAPB, USP24, GPRIN3, NALCN

Column: 12864_2015_2207_MOESM1_ESM.docx-1-Gene_name
Genes (190): GOSR1, TMED4, PCGF3, ZC3H6, ACAD8, SLC35B4, SPEN, EMC1, CHMP3, ARID1B, TAB3, TET2, NFYA, MCF2L2, PHLPP2, TULP4, ANKHD1, SCAF4, LATS1, CBL, BBS9, PATL1, NCOA2, NUP98, TRIP11, USF3, MED1, NUMB, ZNF529, UBE4A, NUP153, HEXIM1, SRCAP, RALGPS1, GATC, PRDM4, CNOT4, ZHX1, GID8, HERC2, DIDO1, TOR1AIP1, PMS2, CLK2, N4BP1, FAM135A, ASH1L, NPIPB9, CENATAC, EXOSC10, CNOT11, AGO1, FAF2, HERPUD2, HLCS, CDK13, RAB30, TGOLN2, AIMP1, RBBP6, HMGXB4, RFX7, CEP126, HNRNPL, ARMCX4, GON4L, RIF1, ZNF639, LRRC8A, SUPT7L, WDR20, ZBTB41, ZNF585A, PRRC2C, FAM120B, ZNF207, TBC1D9B, MBD5, WAC, EXD2, AQR, RNF38, CFAP97, RAB2B, ATMIN, CALCOCO1, UTY, CSRNP2, DIP2A, GTPBP2, GLT8D1, NSD2, ODR4, TBC1D20, UPF3A, RNPC3, EIF4EBP2, DHX30, FEM1C, IP6K2, BICRAL, DHX40, COA5, SETD2, ADNP, KAT6A, GRIPAP1, ARHGAP21, EP300, ZNF117, TRAK1, EYA3, RIMOC1, SH3PXD2A, RPRD2, NPAT, DYRK1A, RUFY2, KIAA0586, ZNF585B, FUBP1, ZFC3H1, NIPBL, NOP56, HGSNAT, POLR3E, SAP130, NCOA6, GTF2H1, CEP290, ZNF292, ZNF254, CLIP1, LMLN, ANKRD17, DCAF16, SEC24A, INTS6, NFATC3, NEK4, CCDC149, ETNK1, BRD10, ZBTB4, MLX, SMG7, FUT9, JADE1, RNF180, VCF2, UBAP1, PSPC1, UBN2, SRSF11, NFX1, ATXN7L1, DOP1A, USP46, CPEB4, UBE2R2, CCNT1, PHF3, NOL9, PCMTD2, DCAF5, HIPK3, GATAD2B, ZBTB11, GOLGA4, ATF7IP, GPATCH8, CEP192, ZHX3, VPS39, NPIPB5, EPG5, ZNF675, UBR2, ZKSCAN8, DIP2C, ZNF460, PURA, MECP2, MXI1, SEC24B, RMP64, PHIP, ANKLE2, HAPSTR1, TOR1AIP2

Column: 12864_2015_2207_MOESM1_ESM.docx-2-Gene_name
Genes (194): DYRK1A, NSD1, CNOT4, USP34, SRP68, RBM33, BMPR2, NFAT5, KIDINS220, TMOD2, HEXIM1, PATL1, USP46, DCAF5, ZNF585A, NCOA2, SSH2, PCMTD2, STX12, PRR14L, SIRPB1, KBTBD11, LRRC8A, HAPSTR1, EP300, BDP1, XPO7, DNAAF9, MAPK1IP1L, YLPM1, HNRNPK, SPTBN1, ZC3H11A, PABPN1, BTRC, ATXN2, RPRD2, B4GALT5, KMT2D, BPNT2, LGALS8, TAB3, MSL1, TCF20, DDX6, GNPTAB, MTR, BRD2, PNISR, LRP6, PIP4K2B, PAPOLA, ATF2, DOCK3, SMARCA2, MYO5A, AGO1, AFDN, PRRC2C, DIDO1, THRAP3, WDR26, HIVEP1, ARHGAP26, LARP4B, TLK1, ABI1, AK4, GTF2I, HIPK3, NCOA6, SEC24B, MEF2A, RBBP6, EHBP1, CTNND1, ASTN1, ANKRD17, USF3, STOX2, ZBTB4, KLHL11, JMY, NSD2, ALG13, NAPEPLD, ARHGEF12, NALF1, PHACTR3, CPEB4, BLTP3B, DIP2C, UBE2R2, AAK1, GID8, MACF1, MTMR9, BCL2L2, RAPH1, SRRM1, SPEN, TP53BP1, MED29, USP8, ZNF623, CDK5R1, R3HDM2, CASC3, KAT6B, CHD2, HUWE1, NUAK1, PDE4D, AMIGO1, ANKRD11, PTCD3, NRCAM, TAOK3, KIF3B, ZDBF2, HIPK1, FRG1, CUL1, GSK3B, CBL, RBSN, TMEM170B, ATRN, RAB22A, ZNF407, SHANK2, SUPT5H, RAB2B, ZHX1, SETD7, SRRM2, ARHGAP35, SIRPA, TRAK1, ZNF875, TPM3, YY1AP1, ZEB1, RBM25, GFOD1, ARFGEF2, TBC1D20, CHD8, RBM5, NUDT3, SPIN1, HERC2, FAM20B, SCAF4, EIF4EBP2, CPSF7, TRIB2, NLGN2, EIF4G3, ZC3H13, GON4L, SRSF11, WDR82, RNF214, GIGYF2, SLC25A44, SLC35B4, CCDC149, AFF4, SMG7, PRKACB, RANBP9, FOXRED2, ZNF585B, GATAD2B, USP32, DDX46, MED13, BRPF3, ILDR2, NUCKS1, PHF3, ATF7IP, NUDT16, ARHGEF7, ASH1L, TBC1D5, CRKL, WIPF2, MECP2, ACVR1B, CAB39, PRDM2, BAZ1B

Column: 12864_2015_2207_MOESM1_ESM.docx-3-Short_gene_name
Genes (64): SLC5A11, APOLD1, MLC1, DCDC2, EIF3E, PLG, TIMP3, TPM4, BBOX1, ATP1A2, HOMER1, SDC4, PARD3B, ACSS3, HIF3A, ETNPPL, CAPZA1, UACA, PON2, MAP3K6, STON2, PDCD10, TPT1, MT-ATP8, CIART, RPL34, TP53BP2, SLC1A3, MGST1, SMS, RIT2, GJA1, MRPL33, KCTD9, PREX2, S1PR1, AKAP5, PLOD2, CX3CR1, FSTL1, CDC42EP4, NPM1, DCBLD2, CPS1, RAI14, RANBP3L, FGF5, SLCO1C1, PAMR1, MT-ND4, SEC11A, ADGRA3, ITGB1, PTN, B2M, WIF1, SDC2, CLDND1, PLTP, ATP13A4, TUNAR, ZFP36, STK38, IGFBP7

Column: 12864_2015_2207_MOESM1_ESM.docx-4-gencode_gene_name
Genes (383): ZNF462, PBX3, CTSB, FDFT1, TSPYL4, DLG1, LNPEP, APOL2, SORT1, CYFIP1, TAOK1, ATRNL1, MAPK9, HAPSTR1, WDFY3, QKI, MEF2A, ENO4, DST, SCN3A, GTF3C4, FABP3, BRD10, MAP2, EMC4, WDR41, TTL, ERV3-1, INKA2, FAM171B, NCDN, CDC14B, NEFL, PINK1, AGO2, SNU13, C2CD2, IL6ST, KIF3C, HIVEP1, UBR3, SLC44A1, SUMF1, CDH2, LINGO1, GPD1L, CWF19L2, STON2, SLC8A1, FBXO7, PPFIBP1, NFIA, AKAP6, SCP2, ATP9B, ZIM2, PIK3C2A, ABI2, SYNJ1, ADARB1, CBLB, ENAH, RAC1, RAB2A, JAK1, SHTN1, SNRNP200, NUDT5, MRPS14, OGFRL1, PPP1R11, SPART, ABHD2, MED31, PSIP1, ACIN1, PRICKLE2, NGEF, SV2B, CCDC91, NEO1, EPB41L1, PJA2, TNIK, DNAJA1, ITM2C, SPTBN1, RIMKLA, UGT8, GIT2, SNAP91, DPYSL2, NEDD4L, ADNP2, CALN1, SLC25A36, RIMS2, CCT5, RAB3C, PCM1, RESF1, BTRC, DPP6, SMAD3, COA5, FAM107A, ADGRL3, RNF207, ADGRL1, NRIP3, UBE3A, PCLO, NUCLEOLIN, AFTPH, ATP6V1G2, ATP6V1E1, PI4KB, DCP2, PREX1, ANK2, IPO5, DDAH1, TESPA1, ZNF385D, MBP, SPP1, LYST, PEG3, ZNF641, OLFM1, CIPC, FGF1, MYO5A, RPS6KA2, BACE1, EIF2AK4, RPS20, KCNAB2, ZNF626, UFM1, ZDHHC21, CHGB, YLPM1, IGFBP5, RDH11, SETX, KCTD1, ATF6, TMEM50A, LRRTM2, RBSN, MACROH2A1, PLCB1, SYNM, LANCL2, HABP4, SLC2A12, KMT2D, ATG10, SLC6A1, PILRB, POLR3F, QDPR, DUSP8, GFAP, PRDM2, MAP1B, PKP4, MAP1LC3B, RCAN2, TNS3, PYGB, ARL6IP5, KDM4C, BDP1, SH3BP1, ZEB1, ST8SIA1, GSTA4, ANKS1B, ECHS1, MOCS1, SPARC, ARHGAP24, GOLGB1, FAM187A, WAC, ORMDL1, KCNQ5, SCN4B, LRRN1, C1orf226, ANK3, RERE, LHFPL3, ZFYVE26, ZNF83, MANSC1, YWHAB, REV3L, NRXN1, MAPK4, PDHX, CAMK4, LMO7, KIF5A, DNAJA4, SOWAHA, PDE8B, HEPACAM, SNX27, PLBD2, PPP1R12B, DEAF1, SETD6, PPP3CA, SYT11, COG5, PCDH9, SPIRE1, CAP1, KIF5C, SERINC1, TMBIM6, XRCC5, PLK2, UBE2L3, HEATR5B, NPY, PDGFRA, NMNAT2, AHSA1, MTCL2, CHN1, LPAR1, NECAB2, TCP11L1, RPS23, PPHLN1, FAM120A, TAF2, ADGRB3, SCN1A, DCAKD, GATM, DMAC2L, N4BP2L2, ARHGAP32, ATP1A2, USP24, KLHL42, HTT, DDOST, KIAA1549, NALCN, ZNF91, UQCRB, KIF1B, C5orf22, GABRA1, CSRNP3, CNGB3, MRFAP1, PACRGL, MTUS1, MRAS, UHMK1, USP47, ARCN1, MRTFB, KMT2E, CSMD1, ADCYAP1R1, NRXN3, TXN2, TNPO2, ADI1, ISCU, GOT2, POMP, TPM1, SLC8A3, ZNF326, MDC1, CELF2, KCNMA1, EXOC5, TXNL1, TCHP, PTTG1IP, RBFOX1, PCGF3, RBM26, JADE1, KCNQ3, LARS1, GOT1, NDRG3, MANBAL, AJAP1, PRKCB, FAM13C, FAM120B, HSPH1, SSR1, SCLT1, GAS7, ZNF638, STX16, POLR2B, PDE1A, SBF2, YWHAG, HOOK3, MAST3, RAB21, GNAS, SLC25A27, RNF216, CACNG8, CPNE3, ZNF106, SMU1, DROSHA, PGAP4, MAP1A, FMNL2, TANC2, SPOCK2, ST6GALNAC2, BCAP29, PSD3, SLAIN1, RNF39, CELSR2, APBA1, ZYG11B, PPP1CB, EPHA7, C9orf72, BIRC6, GNG2, MTURN, OPA1, DNAAF19, ATRN, SPHKAP, DDN, RHCE, DNAAF11, RALGAPB, KIF3B, TF, NOLC1, TRPS1, AP1S1, SHISA6, ZNF391, PPT1, STARD13, SEPTIN3, PRPF8, PDXP, SRPK2, NUCKS1, GPRIN3, SOS1, FMN2, AKAP12, ANKRD12, KIF1A, DLG2, RANBP2, PDE4DIP, CNTN2, ZNF697, SENP2, PRKACB, WASF1, FUT9, PRRC2C, ASIC2, CD46
